Paper: PMC9082853 (part 1 of 4)
Source: Rummagene, which extracts columns of genes from supplementary tables. Genes are given as human symbols even where the study used another organism, and not in the table's order.

Column: 12859_2022_4706_MOESM2_ESM.txt--gene; 12859_2022_4706_MOESM2_ESM.txt--gene_prot
Caption: et al. [3] we used the variant-TSS distance reported in that study’s Supplementary Table **2**  Additional file2. pqtl distances and meta data for Ferkingstad
Genes (2307): CMPK1, SDC3, TFF2, PECR, STAB1, SCUBE1, NID2, PCSK9, STMN1, RBM17, CRNN, POMC, MRE11, LIFR, THYN1, COMP, NMNAT1, KIR2DS2, AIF1L, MYOM2, DSC2, PYY, SMAD1, LTAP1, SH3GLB2, NMB, PCSK2, C1QL2, IL22RA2, PHGDH, VAMP4, MCEE, IDI1, TNFRSF18, B3GALT6, DUSP28, APOM, ACYP2, SFTPD, PRXL2A, PRSS35, VWF, RAF1, MUC1, LYPD3, UGT1A6, TLR1, AK4, COL1A1, VAMP3, FKBP6, IL12RB1, DDOST, CPXM1, ELANE, CDH17, WARS1, PF4, LILRA2, RARRES2, CD33, CRHBP, SOD2, SNPH, ADPRS, CNN1, TPM4, CTSE, GPC1, TFRC, SYT2, PHEX, CD300C, CD247, KLK10, PDE4A, MYNN, TAFA5, GNS, NPW, CFHR2, TRDMT1, ISG15, TYRO3, BDH2, PILRA, MMP14, SERPINB13, DYRK3, SARS2, BCHE, INHBB, GIP, HEXIM1, PLXNC1, KLRB1, CRYZ, SPARCL1, MAPK3, ARFGAP2, MYORG, FMOD, CACYBP, CREB3L4, NHEJ1, APOC2, NTRK3, PTN, CROT, SLITRK4, EPHA4, MXRA7, GMDS, ADH1A, POLR1C, MMAB, GALP, HDGFL1, GPNMB, GSTZ1, KCNA10, MASP1, DTX3L, TALDO1, TNR, FCGR3B, CAT, DECR2, SERPINA5, PRSS22, CBLN4, DLL1, CST4, POFUT3, NUCB1, PROK2, INHBC, IMPDH1, UBLCP1, BCL6, RNF43, ANXA1, PRCP, PCSK1, CLMP, PEAR1, MANBA, ECM1, LHB, CYB5R2, VCAM1, SERPINB8, SELPLG, OLFM1, CSF2RB, DIRAS3, MUC16, MFAP4, FCER2, IL9, YARS1, PPA2, CD163, GLTPD2, BPIFA2, CASP3, APCS, ITIH4, PREP, SATB2, ANXA4, PNKP, PIGR, DEFA5, ARID1A, GALE, TPD52L1, MAPRE1, CHKB, GAS1, MAD1L1, EFEMP1, GNRH2, CUL9, APOL1, MGAT1, C7, UBE2F, IL18BP, SHBG, GPT, HSD17B7, SERPINE1, TNFSF15, PLA2G5, LSM4, IER3, LRFN1, SIGLEC5, ASTL, IGFBP5, BET1L, PTPN9, TRIP10, MANSC1, PKDCC, IL13RA1, C1orf198, RRAS2, TPSAB1, PTX3, GDF15, GPX5, CBL, CST2, REG3G, FLRT1, CRLF1, EVA1B, RGMB, XPNPEP1, DEF6, GHRL, CD93, EFNB2, PPID, CA11, CD274, ABO, RBP7, ENPP2, SMPDL3A, GAA, BTNL9, ADGRB3, TIGIT, NOTCH3, IL20RA, SERPINC1, POGLUT1, HSPA13, MRAS, STAT1, OSBPL9, LANCL1, KLK8, NUP210L, WWOX, EDAR, DPT, VAV1, DLK2, KIR3DS1, SDF2, SERPING1, NMT1, DCUN1D1, COLEC10, CPZ, SCIN, DKKL1, SLAMF6, PPIE, RNASET2, PEBP1, CST3, SEMA4C, PRL, SEC22A, SLITRK1, NISCH, TXNIP, SUMO2, CHRDL1, PTK7, IGDCC4, FGG, OVCA2, ARHGAP45, ASGR1, IL17B, XXYLT1, FCN1, KLKB1, VWA1, FAM171B, HSP90B1, LTA4H, ULK3, GPC5, MMP2, BMP1, PPT1, PDCD6, UBE2T, IL10, SPDEF, B3GALT1, SYTL1, CELA3B, IDUA, ACBD6, SAA1, TAC1, RFK, HS6ST1, G6PD, CLEC11A, ARB2A, LRIG1, TNFRSF9, F5, PRSS3, CNDP1, PCLAF, GRB10, TFF1, ARSB, NETO1, SNX8, NAGK, RPS3, IGFBP1, LOXL3, ECHS1, SMYD2, COL11A2, ATXN3, FAM177A1, CYTL1, PIR, MMP3, NACA, CA10, ADM2, ADAMTS5, METAP1, HSPA1A, ST3GAL6, MFNG, DOK2, COCH, TEC, ENPP6, DNPH1, PLA2G2D, APOE, IAPP, SELENOM, TREML1, ENO2, CD164L2, C8G, PNLIPRP2, FKBP1B, STC1, ESS2, PZP, ADA2, RSRP1, UBD, HPGDS, PCSK7, THRA, PA2G4, PYCR2, DLG3, COL18A1, ENPP7, CPB2, B4GALT2, ARHGAP25, HGD, DKK4, FAM234B, LRRTM2, ARHGEF25, PDGFRA, APOF, AKAP7, MPG, AOC1, TXNDC12, CCL23, CCN6, MMEL1, SPINK6, CDHR5, GC, NQO2, DTD2, GRK2, ALDH1A1, MDH1, TWSG1, RGS5, ROR2, ESM1, ALDOB, ENPEP, TLE5, FLT3LG, USP21, THPO, IGFBP2, DAPK2, NUDT1, MAGI2, AP1G2, ANXA5, RAB27A, LAP3, BCL10, PRKCSH, SIGLEC7, SULT1A3, F7, LYVE1, ASPRV1, STX6, TNFSF14, GPD1L, TNNT2, EDA, SMIM13, ADH1C, TTC9B, LILRB4, COLEC12, GFUS, ICAM1, ZG16, CD1D, SH3GLB1, A4GALT, B4GALT3, CNRIP1, MGP, TLL1, CCL18, EFHD1, CACNA2D3, GRAP, THBS2, GAPDH, SPOCK2, VEGFA, POGLUT3, VTI1B, PMVK, LILRA4, ACAN, FLT1, CCL3, TF, S100A7, POMGNT2, GPC6, PSMB1, TNFSF10, MAP1LC3A, PDIA5, FSTL4, RRM2B, DVL2, QSOX2, REG3A, FRZB, ANXA9, S100A10, NADK, EGFLAM, PRSS27, FCRL6, TXNDC15, PCOLCE2, POSTN, PRSS57, LMOD1, CR1, NPTX1, JPT1, SH3BGRL2, TMEM9, SEMA4A, SMPD1, B4GALT7, AGFG1, GBP6, LEP, ARL3, WFDC1, CD200R1, TNXB, RABIF, OSMR, RARRES1, IL7R, GSTM1, ANGPTL7, NAPG, PDCD1LG2, CXCL12, AGR3, GZMM, IL2RA, ADAMTS15, EFNA3, CTSB, CRAT, NDUFB4, PIP, SYK, RGS21, DYNLL2, IL33R, KREMEN1, DKK3, NCR1, CD59, PNLIPRP1, BCAM, TAPBP, SLPI, HMG20B, CCL25, PSME2, CCL15, CSF1, MCTS1, PRKCA, ANXA2, VSIR, LAD1, NEDD9, ALDH2, MTHFD2, DEFB4A, CCL28, EVPL, C1orf162, SMARCC1, RNF24, MAPKAPK2, SERPINE2, CCL16, PTPRJ, PBRM1, EGFL6, CCDC134, METTL24, SYNCRIP, INSR, NOG, KLK6, GSTP1, PLAU, HLA-DQA2, RNF146, PLOD3, IL22, SRA1, AGT, SAA4, DUT, SORD, IQCF1, REG1B, SEPSECS, INSL3, GCLM, FAIM, L1CAM, CCDC167, ADIPOQ, ARL1, LRP12, DGKB, IL2, IL25, CD109, NCR2, IL5RA, CSDE1, EVL, DEFB104A, TBCB, DNAJB6, PDGFRB, NRCAM, ROBO1, BMP8B, SCT, APLP2, HHLA2, MINPP1, OXSM, FGFBP1, HSPA1L, NUDT12, OLFM2, CD244, ARHGEF2, TMEM190, PLAT, VEGFC, SCUBE3, CRIPT, SCGB3A1, NAB1, CD5, EDIL3, POU2F1, PLAAT2, MAPK13, NDRG3, PLCG2, RALB, OMD, HSPE1, ABLIM3, CELA2A, ADGRG1, MRC1, ARL8B, ADAM22, FOLR2, ASRGL1, PSAPL1, IGFBP4, TIMD4, RPS6KA1, SCMH1, SPHK2, ALDH6A1, PPCS, PRTN3, BTC, KIR2DL1, HK2, MGAT4A, FGL2, CLEC4G, LRRC32, GSTA1, ATF6, UROS, B3GNT2, THBS3, AHSG, C3, ALPL, RAB17, CASS4, FXR1, THBS4, FLT4, BOLA3, LAMC2, SLC26A11, SCARF1, LRP4, NCMAP, LPO, DTD1, CD8B, IL3RA, LCP1, WNT5A, PLD3, SRI, NT5C2, SELP, STARD5, ARL6IP5, DCTN2, CFH, ERAP1, MCEMP1, RNASE2, VWA2, RAET1G, CPN2, HDHD3, IFI16, STK16, JAK2, CLEC3B, MDM4, IL11RA, CADM3, DCXR, PSAP, MAN1A2, TNFRSF19, PYGL, FARS2, IL1R1, SIRPG, ARTN, LYZ, SORCS1, HSF1, TTL, CXCL10, HIBCH, PPIL1, CST6, H1-10, NLGN1, ASL, SEMA7A, NUDT9, IL20, PSG9, FASN, LGALS9, CLCA2, POFUT1, SNX7, HSD17B1, TPSB2, CRTAC1, PLA2G2A, NEK7, IFNLR1, RETN, LTF, OTC, F8, BCAN, PTHLH, ELMO1, RBP5, GSTT1, HAPLN4, FGF2, PTK2B, EGFR, AZGP1, F11, SPOCK3, NOTCH1, CST5, CPQ, GUCA2B, CINP, NFE2L1, PLA2G12B, GRB2, GRB14, OBP2B, BID, SMOC1, MFGE8, GLA, NPTX2, TPST1, ENTPD6, DSCAM, PRPSAP1, PRKAR2A, SEMA5A, EIF2B1, TMEM106A, SEMA3C, TP53I11, PDGFRL, CRISPLD2, CA13, SLIT2, LGR5, NT5M, GSTM4, ARG1, CFHR1, ISLR2, MYDGF, CFP, SBDS, CETN3, S100A6, KIR2DL3, TRIL, EIF4EBP2, KL, STX4, YWHAB, CDH5, MREG, SERPINB4, CFAP45, CHGA, INTS3, CCL8, SEZ6L, S100A14, GRHPR, ST13, GMPS, PRSS8, TOM1L2, PTPN7, SCG3, ITIH1, GAL3ST2, APP, ECI2, FADD, COPS7B, PTGS2, SSR1, PGD, SEMA3G, CMBL, COLEC11, TOPBP1, ACVR2A, SLC5A5, KCNMB3, LAMTOR2, BOC, CD68, HBEGF, MPZ, ARPC1B, HGFAC, CD248, ARSA, GBP1, CA6, IVD, SAA2, EDA2R, PRDX6, VASN, ECI1, TNFSF18, DLK1, PATE4, MATN2, RAB22A, IL6ST, RAB6B, FUT9, ANKRD27, JAM3, FBP1, TIMP2, ROR1, CXCL8, PDHX, GSTT2B, FSTL1, EFNA4, RPE, NCR3, RIDA, MANEA, GPCPD1, CDKN2C, GSN, MTHFD1, RMDN1, CFHR5, GDF2, SULT2A1, SLITRK6, PIANP, ARSK, DNAJB11, MRPL21, STAP1, AMIGO2, DBNL, MMP1, FLRT3, IL2RB, CDKN1B, CAMK2B, HNRNPAB, MST1, NNMT, EPO, CPB1, ARL6, S100A16, TRIM3, RNASE4, EYS, LDHB, NUDT5, ADAM23, OLA1, PTPRU, QDPR, LMAN2L, PRKCI, ADAMTS4, C1orf56, DAPP1, BMP10, MAPK12, PSG5, VPS26A, S100A2, SERAC1, PGP, NCF2, FAM3B, GREM1, MYG1, ITLN1, ASAH2, POLM, JUND, ARL2, RGS18, CSF1R, MATN4, CD209, NEGR1, CD200, PPA1, TNFAIP8, ARL14, FCRLB, SERPINA4, CA3, GUSB, FBLN1, C1S, PRMT3, BACH2, PGLS, PGLYRP3, TG, GRAMD1C, FABP2, CLIC5, CD46, TSSC4, CTRB1, NCK1, DDX19A, GLO1, EPHA7, SIAE, SRGN, NT5C, KPNA2, PLCG1, ADGRF5, CALCOCO2, WFIKKN1, GZMB, VWC2, CHIT1, SKIL, PPIC, PLXNA1, SDCBP2, UNC5B, GLP1R, RACGAP1, C9, SPINK1, CTSH, RTP4, LEMD1, NT5DC3, HTN3, SOD3, COL9A1, CBR1, CBLN1, LCN2, HOMER2, TMEM106B, HSD17B14, RNF13, MSR1, PDLIM1, OLFM3, LMAN2, SEMA3E, ADH1B, NPPB, CST1, FSTL5, TNFSF4, NT5E, IL17F, MPST, GMNN, DUSP23, OMG, RAB21, GMPR, ITIH3, B3GLCT, CCL17, CTSF, SIRPA, MDGA1, NDE1, ZAP70, HMOX1, KRT1, DEPP1, PRDX1, CCL5, VAMP7, IL16, EPHA1, IL10RB, G3BP1, CCL14, HBQ1, C1QTNF1, EIF4A2, RAD51D, SH3BGRL3, SPHK1, FCER1A, NIT2, NBL1, HEBP1, LGMN, LILRB1, DARS1, NAP1L4, ADSS1, MXRA8, NRXN3, FER, PLA2R1, MDK, KRT5, FAM20A, LIMA1, SLAMF1, ST6GALNAC6, CHST11, RAB31, CLINT1, KLK7, PAM, SPINK5, HAT1, TREM1, IRAG1, CEMIP2, FTCD, SWAP70, NMRK1, VIM, SHANK3, MYOM3, LILRB5, SEMA6C, PMEL, APLP1, HBZ, FAM107A, SUMF1, RTN4R, APOC3, MPZL1, COL15A1, SNAPIN, IGBP1, GSS, FABP4, UNC5C, CTRB2, MMP19, PDLIM4, CHRDL2, SIRT3, MPL, DLX4, CGB2, LUM, NAAA, PFDN2, SH2D1B, APOA1, ODC1, TCP11, NCAM1, CCL20, PCOLCE, ACADSB, TCN2, FCRL4, C1QTNF5, RHEX, PAICS, GLRX2, ADAMTSL1, HTR6, FH, VIT, LTBP4, PSG7, ECE1, TNFRSF11B, RAB3A, HAVCR2, TEK, PPP2R5A, STX8, CAMP, BPHL, MTHFS, LRRC59, GAPDHS, EIF1AD, RBBP4, LDHA, APOA5, GGPS1, CADM1, XCL1, SHMT1, PRND, TIE1, DLL4, NPNT, B3GNT8, CST7, BTN3A3, CYRIB, FIS1, PPP3R1, PSMD11, CPA4, B4GALT1, MOB1A, ZP4, IGSF3, HPCAL1, PNPO, INSRR, IGSF8, SLITRK5, ACP5, KLK12, JUN, PXDN, CDNF, POLI, SFRP4, IDH1, GATM, GKN2, INPP5B, NECTIN4, WRNIP1, AK5, TNFAIP3, DYNLT1, CAST, ETFA, PDZK1, AS3MT, NT5C3A, BATF3, TFPI2, HMGCS2, CLK2, TMEM167B, NPTXR, ADAM15, RPIA, SPINK9, TNFRSF21, GUK1, HMGA1, SERPINH1, AP2A2, RET, ANGPTL4, STAT6, ERBB3, SVEP1, CYB5R1, LRPAP1, IGLON5, CD7, LYPLAL1, BLVRA, SLC22A16, ATG3, PTGDS, LEPR, TNFSF12, PFKM, SERPINA7, P3H1, TIMP4, BMP7, GPD1, NLGN2, FOXO3, AKR7A2, SIGLEC14, MAPK9, MAP2K1, SPSB1, PSG3, CCT7, TCN1, MPO, FBLN5, YEATS4, DCP1A, HDGF, STAT3, PRG3, LGR4, DPEP2, SIGLEC12, APOD, GZMK, CHRD, CCL4L1, ASPN, DNAJB14, SPINT2, IGF1R, TCEA2, GFER, DNAJC17, FKBP2, LRRC15, DCTD, GLRX5, EGF, ALDH3A1, LRP11, PLTP, CYB5D2, TNNI2, TGM3, LIPN, PDE1A, RNASE3, PRPSAP2, POR, CBR3, GNPDA1, XRCC4, BTNL8, MMP16, LRP10, MYOC, CRISP2, PPIG, C1R, STUB1, YBX2, MSMB, CSRP1, CCL22, NTM, TP53I3, PRKN, FCGR2B, MYBPC1, PPIH, ADK, TOR1AIP1, PARVA, FGFR3, BTN3A1, OPCML, LAYN, GGA3, PF4V1, COLGALT2, IFIT3, SDCBP, TIMP1, ALDOC, PMM2, FAM151A, EIF4G2, IL6R, ILF2, AKR1C4, IRF3, FJX1, HS6ST3, CCDC50, BDNF, QPCT, GLB1, TAGLN2, TIRAP, GHR, LEFTY2, KLK13, G0S2, CREG1, PSG4, ACAT2, MLN, CCL21, CRP, RAB5C, WNT3A, SF3B4, TNFRSF1A, HGF, ENO1, RAB1A, GCA, PEF1, CXCL13, COL6A1, PDE5A, AGA, UGT1A1, EIF5A, ZG16B, GP5, RBM24, MAX, IQCF3, IDI2, F10, FLII, ROS1, FGFR1, LRP8, RHOC, LACRT, FAM171A1, CYB5A, ISOC1, TGM2, SERPINB1, CCDC126, MCL1, F2, ANGPTL1, RNF149, PGLYRP2, MAN2B2, PTEN, TXNDC5, TOR1AIP2, PIAS3, EPHA5, DCUN1D5, VOPP1, MX1, LILRB3, NME1, FAM171A2, SCO2, TBCE, ABHD14A, MAPKAPK3, C2, APOB, NTNG1, KIR2DL4, WNT10A, IFNAR1, EMC1, GALNT13, PXYLP1, SERPINF2, C5, ERO1B, ALKBH3, EPHA2, SNUPN, NOTUM, PIN4, TAGLN, ERAP2, CD40LG, APOA4, STAMBP, KAZALD1, IGLL1, MPPED2, PPP1R14A, RAP1GAP, HSPA6, PENK, ADH5, B3GALT2, RGMA, PNPLA2, ACVRL1, RHOB, PGM1, SNAP29, COL10A1, IL1RAP, ARL4D, RGS1, PARK7, DNER, PSMD9, IGFLR1, MAPRE2, MGAT2, NTN1, LEAP2, IDO1, CNTN4, CD72, GAS6, UXS1, XG, BPIFB1, PLA2G7, DNAJC10, ALOX15B, JARID2, RBP1, FOLH1, ATP2A3, TPST2, BOLA1, KIAA0040, SIGLEC1, IL1B, PET117, ARF4, CRTAM, CAPG, SHH, RPL12, LGALSL, JTB, CCT5, CTSV, LILRA3, ACOT13, GREM2, ITGB5, CD14, VEGFD, RAD1, KLK11, SPINT3, RAC3, SPINK2, THSD1, PGRMC1, SORT1, UNC45A, GPC3, CA1, TGFBR2, TPP1, SELE, KPNA1, IL18R1, SERPINA10, THG1L, TMPO, BIN1, EVA1C, PPP1R1A, SST, BTD, WFIKKN2, CLEC1B, PSMB4, PGLYRP1, GSR, TNFSF8, QPCTL, RTN4IP1, FSTL3, CXCL5, CPNE1, LAG3, VARS1, NUDCD3, RAB5A, TNFSF13B, SEMA3B, ITIH2, NPPA, TMEM234, DAG1, LILRB2, PARP1, TGM1, ICAM3, RHOA, TES, BRDT, HYAL1, CHST15, CXCL16, ANG, CPLX2, CPM, OLR1, BLVRB, HSPG2, GULP1, CFL2, STAMBPL1, KIR2DL2, CHI3L1, ICOSLG, PGM2, PDCD6IP, HJV, CRELD1, FABP1, PNLIP, MAN1C1, PDCD5, MDGA2, REG4, STIM1, SIGLEC9, GLRX3, HRG, APRT, CSMD2, CFD, CRABP2, BPI, OAF, MICA, LILRA6, GRAP2, ATOX1, TNFRSF14, IBSP, TLR2, GALNT16, NUDT2, CLPS, CCL11, MGAT4B, XCL2, FOXJ2, COL3A1, RRM1, HSPB1, ZFAND1, GFRA1, FOLR3, MANF, TMEM132D, LSAMP, OPHN1, APOA2, TNFAIP6, CCL3L1, NTN4, MYB, KYNU, TCL1A, RSPO4, COMMD1, EFNA5, CTNNA2, FCN3, SCARA5, PAPPA2, HNRNPR, ENTPD3, GXYLT1, BGN, PKP2, ALDH3B1, DPEP1, DNAJB1, PSD2, USP8, NEO1, LINGO1, SCGN, CALB2, DNAJA4, BMP4, MET, NTRK2, PRG2, SPACA3, ADH7, ANTXR1, CHIA, RPA2, RBM3, JMJD6, CHST9, GBP2, DDT, TARDBP, SLC6A9, IGF2R, CNP, LY75, MUSK, MATN3, SNX4, ICAM2, KISS1, NRP2, OXT, ENO3, UGP2, DCLK1, LGALS3, CD160, ST8SIA6, LRIG3, GNPTG, BST1, ATP1B2, DEAF1, UBE2E1, PCNP, HMBS, TIMP3, GGH, SPATA20, ANPEP, RNASE6, ST3GAL1, TACO1, VTN, VTA1, IGFBP7, ALCAM, SAT2, CTSS, SIGLEC6, UPP1, ANTXR2, ANGPTL3, ALPG, TSG101, EFNB3, PRSS1, SPON2, GALNT10, AK1, SELL, PLG, CHI3L2, FBL, TINAGL1, ALAD, CLSTN3, UBA2, AOC2, CRKL, BLOC1S5, CLSTN1, MLF1, UBXN2B, ITPKA, CNTN2, AGER, SYTL4, CNTNAP2, C3orf18, PAWR, SSMEM1, KPNA6, PLA2G2E, CFI, CR2, KNG1, COL6A2, TNFRSF8, SAYSD1, HHIP, ITIH5, ART3, IL17RD, CNTFR, CLIC2, IGFL3, CSNK2B, FOXM1, AKT2, C1QTNF9, GSTM3, IGFBP6, FCN2, PSMA5, MARK3, IHH, SAR1A, HAPLN1, ADAMTS13, FCGR2A, HTRA1, COL6A3, CEL, GRB7, GHDC, IL17RA, SDSL, PLAUR, PI3, FGF23, OLFML3, EMILIN3, A2M, SLC30A3, GABARAPL2, CILP2, ALB, CXCL9, NFKB1, BCAR3, UBE2G1, HEXIM2, DHX8, OSTM1, PLEKHA1, LRRC3B, RCN1, GNLY, UBE2C, ROBO2, SFTPB, TBC1D5, GPX1, FAH, GLUL, MYZAP, PLOD2, C4BPA, EIF4G3, DHX9, H2AC25, TMEM132A, LZIC, PDK1, SMAP1, SPINT1, CELA1, IL37, SRL, RBBP5, DEFB113, CSGALNACT2, CAP1, EPHB2, PLEKHA7, ADH4, HOPX, GFRA2, CD177, ASF1A, NPLOC4, CXCL11, CKMT1A, AFM, ENTPD5, PTPRS, PCBD2, CD300A, ECRG4, BRD2, NCF1, BTG2, CP, APMAP, LECT2, GORAB, MYCT1, SH2D1A, ACP1, NCAN, C1QC, EFCAB14, NTF3, PCDH9, FGL1, UBASH3B, ARFIP1, COL2A1, FCRL1, CARD19, PTGR1, DES, NAGLU, DLD, AMY1A, INSL5, ESD, FAM162B, FHIT, CHST12, PNP, PIP4K2A, NPDC1, PSME1, DEFB1, KIRREL2, HADH, MFAP2, GFRAL, FUT8, TRAPPC3, MVD, P4HB, PRKCB, GOLM1, RCAN1, HDHD2, MAPK8, FUT5, DNAJC30, LGALS3BP, CHST2, TGFBR3, IL1R2, ENGASE, PCDHA7, ACP6, SCARF2, RUNX3, A2ML1, NMRAL1, PALM, GJA8, LRRC4C, AIF1, CNTN1, CDSN, MBL2, SLAMF7, SEMA6A, DMKN, RNF8, KLB, NID1, TPI1, FGR, MAFG, PTGFRN, CCM2, PKM, TSTD1, SH3BP2, RPS10, COMMD9, LGALS2, CHST4, DNAJB12, TAPBPL, CSK, SERPINA12, UTS2, ADH6, SMOC2, STAU1, PCDHA4, ACADM, CHGB, TGM4, FTL, KRT20, HPSE, NTRK1, GSTA4, TMEM87B, FBP2, DNAJC11, DCTPP1, ANXA11, EPHB1, NAXE, PROC, CD4, OGN, LARGE1, MMP13, SELENOW, IGFBP3, TFPI, MYL3, KERA, PDXK, SEMA4D, LRRTM4, PLXNA4, LCK, SV2A, NME4, EIF5A2, BRPF1, CCL7, SUMO3, NLGN4X, GZMA, UCK2, FN1, DNAJB9, HSPA1B, RNPEP, RBP4, CLPSL2, ENPP5, MMP10, ERP44, TEPSIN, CX3CL1, CCNH, MGAT4C, LY9, C1orf185, DHX58, NDST1, CTSO, PTH1R, MICB, POMGNT1, PROS1, TAFA1, DNAJB4, CD5L, PROK1, ARRB1, FKBP14, GP6, SFRP1, CRIPTO, RGS8, RECQL, DPP7, CHMP2A, TMEFF1, TREML2, IGFALS, CPLX1, CAPZA1, CXCL6, CLEC12A, TPRKB, MTRF1L, C1QTNF3, CCN4, FAM20B, GOLM2, SNX1, AKR1B1, ESAM, SPP1, GMPR2, CCS, JAG1, KLK14, INHBA, CALCB, NSF, GNMT, DDX19B, GM2A, TXNL4B, HAVCR1, LCT, CDON, IRAK4, ASPH, GRN, TNFRSF1B, BAG1, MANSC4, AMY2A, HABP4, ZYX, TNC, CD86, EXTL2, APOL3, CCN5, KIR2DL5A, SDF2L1, DDR2, SPARC, MRC2, PCSK1N, NXPH2, NMT2, CD1A, C1GALT1C1, ACE, DTYMK, USP15, CFHR3, FCRL3, SLITRK3, GPN1, FUT3, S100A11, DBI, GLT8D1, CGA, LRRN1, CASQ2, HAGH, GNPNAT1, IL18RAP, B3GAT3, CD55, MMP8, CRYBB1, ACADVL, PCDH10, NELL1, STX7, HGS, UGDH, TMEM132B, EBI3, LGALS4, PEX14, HP, MIF, RSPO3, MIA, HDGFL3, C1RL, MST1R, NRP1, GCKR, PHPT1, ATRN, ADAM30, A1BG, BPNT2, ADI1, CXCL1, KCNN1, PLA2G2C, H6PD, C6, CPOX, IDS, KDR, NME2, S100A12, KLK3, HEXB, MRPL58, DKK1, DECR1, NTS, DARS2, SERPINF1, SLC35G2, TAX1BP3, EPHB6, ABL2, CD36, TMEM132C, CSF3R, MMP9, MSMP, SERPINA1, C4BPB, SERPINB5, IL36RN, ACAA1, PRSS2, VPS25, OPTC, TESC, AKR1C3, UROD, CSF2RA, KPNB1, RPN1, SYT11, SIRPB1, SFTA2, IMPDH2, FAP, BAD, GDI2, IGF1, PLEK, PTGES2, TNFRSF17, TREM2, AGRP, PLXNB2, LRRC4B, RNPC3, IL15RA, PDIA6, WFDC5, AKR1A1, FKBP7, APOBEC3G, ATF6B, KIAA0319L, MTHFSD, MAP1LC3B, PDGFD, BMPER, EPHB4, MAP2K2, CHAD, FAHD1, IL1RN, VAT1, ENG, AGRN, NAGPA, WFDC2, CRYGD, ACAP2, CD8A, BTK, IL24, NCAM2, BCAT2, FETUB, ACY1, ICAM4, DNAJC27, ART4, SERPINA3, C1QL1, IL27RA, APOC1, PKLR, NT5C3B, FLRT2, RSPO1, ELAPOR1, ACSF2, DPY30, RPSA, CTSZ, WBP2, CHMP2B, PGAM1, REN, PDGFA, CA8, EPB41, PPP1R8, GSTO1, NEU1, UCMA, F9, IL17A, NANS, ASIP, PPFIA1, S100A3, CLN5, TLR3, CDCP1, NFASC, RIGI, CD300LB, FAS, SPINK7, SERPINA11, ITGA2, GALNT2, GMFG, AGGF1, LDLRAP1, RFESD, SGK3, ALDH5A1, IL12B, NQO1, A4GNT, PSMD4, SPON1, EGLN1, UBXN4, UAP1, SECTM1, B4GALT6, RAB4A, GLCE, KLC1, KCNAB2, FCMR, COMT, ADAMTSL2, APOH, BRSK2, CNTN5, MMP12, NBR1, S100A4, GP1BA, REXO2, VNN2, GNGT2, ADGRE2, GLRX, MCF2L, LANCL2, FAM3D, FCGR3A, CYB561D1, CHFR, RNASE1, PLXND1, AMY2B, CD48, KYAT3, GLIPR2, KIAA1549L, HINT1, RELT, ALDOA, TGFBI, HTATIP2, PCYOX1, TFF3, CHL1, PSAT1, CNPY3, GLIPR1, ENTPD1, CLSTN2, PRDM1, ATP1B3, RGS4, KIFBP, AMBP, ACAT1, WIF1, COLGALT1, ANGPT2, SERPINA9, ITPA, FKBP4, ZPLD1, ICAM5, CAPN2, IL36R, PCBD1, ENDOU, IFNGR1, CEACAM8, SERPINI2, F13B, CD58, IL22RA1, EPHA10, CFB, RAB26, UST, LCN1, RAD23B, SPINK4, CLEC4C, LILRA5, NECTIN3, SEMA6B, CTSG, ECH1, HAMP, GPX7, SERPIND1, RIPK2, CCDC80, IL19, C1orf115, REG1A, LGALS8, PTGR3, PTP4A2, LBP, ANXA7, EMC4, BPNT1, UNC5D, DSG2, CTNNB1, NPL, ANGPT1, EIF1B, CRADD, ERLEC1, MMP7, BTLA, CTSD, ACTN1, NRXN1, AKR7A3, CFHR4, ADAM11, FGFBP3
